Gene lists read by software from the paper's tables and supplementary files (Rummagene). Names were converted to human gene symbols, whatever the organism studied; row order is not kept.

Genes (12): CDC27, CD5, CD4, TNFRSF8, DPP4, CD70, CCR8, CD7, CD2, CD47, CCR4, CD37
Column: 13045_2024_Article_1568.nxml-Table_1-Targets

Paper: PMC11197302
